Paper: PMC10034127 (part 2 of 19)
Gene lists read by software from the paper's tables and supplementary files (Rummagene). Names were converted to human gene symbols, whatever the organism studied; row order is not kept.

Column: mmc22.xlsx-Supplementary_Table_21A-Unnamed_5; mmc22.xlsx-Supplementary_Table_21C-Unnamed_2; mmc22.xlsx-Supplementary_Table_21C-Unnamed_3
Genes (362): AAMDC, ABCD3, ACAP2, ACBD5, ACD, ACP1, ACTBL2, ACTN4, ADAM10, AGFG2, AGR2, AKAP17A, AKR1A1, AKR1B15, AKT1, ALG8, AMD1, AMFR, ANKFY1, AP1M2, APPL2, ARF4, ARF5, ARHGEF16, ARID4B, ARK2N, ARL8B, ARMC6, ARPIN-AP3S2, ASH2L, ASNSD1, ATP11B, ATP13A2, ATP1A1, ATP6V1C1, B4GALT1, BCR, BET1, BOLA1, BPIFB1, BRD7, C15orf40, C1orf174, C5orf24, CAMK4, CAPZA2, CAV1, CCM2, CCNH, CDCA7, CDK1, CDK12, CDS2, CELSR1, CHAMP1, CHMP2A, CHPF, CHRAC1, CISD2, CLIC6, CLN3, CLSTN1, CMTR1, CNEP1R1, COG6, COMMD6, COMMD8, COPS3, COX5B, COXFA4, CTDSPL, CTNNB1, CTSB, CUL1, CXorf38, DAB2IP, DCTN2, DDX39A, DDX42, DHRS13, DHRS7, DMTN, DNAJC21, DR1, DSTN, DUS2, EARS2, ECI1, EFNB1, EFR3A, EIF1AD, EIF2B5, EIF4A1, EIF5A2, ELMOD2, EOGT, EPHB2, ERAL1, ERF, ERGIC2, ERGIC3, EWSR1, EXOC8, FAAH, FAM174B, FBXO21, FBXO44, FBXO45, FGFR1OP2, FIRRM, FKBP4, FKBP8, FOXO3, FUCA2, GAB1, GART, GBP1, GDA, GET4, GLRX, GNA13, GNAI2, GNAS, GNPDA1, GNPDA2, GOLGA8N, GOSR2, GPAA1, GPD1L, GPI, GSN, GSTM2, GTF2IRD1, GTF3C1, GTF3C3, GUK1, HACD2, HACE1, HADHB, HEATR5A, HGS, HOXD9, HS1BP3, HSD17B11, IFT57, IGLL5, IMMT, INO80, IRAK4, ITPKA, JAGN1, KAT2B, KATNB1, KCTD18, KDELR1, KLC2, KLC3, KLF16, KRI1, KRT16, L3MBTL3, LARP1B, LIMD2, LRWD1, LTBP4, LYRM2, MALT1, MAN1B1, MAOB, MAP1LC3A, MARVELD2, MDH1, MED18, METAP1D, METTL15, METTL2B, MGST2, MGST3, MINK1, MITD1, MOCS1, MOXD1, MRPL32, MRPL33, MRPS34, MTFR2, MTHFS, MTOR, MZT1, NAA15, NAA20, NAGLU, NAGPA, NARF, NDUFB11, NDUFB6, NEDD1, NENF, NES, NFIA, NHP2, NOL9, NOP10, NR2C2AP, NT5DC3, NUCLEOLIN, NUDT11, NUDT14, ORC2, OSBP, OSBP2, PAAF1, PAK1IP1, PCNT, PCYOX1L, PDP1, PI4K2A, PIK3CA, PLCD1, PLCG2, PLLP, PMM1, PMPCB, PNP, POLD2, POLDIP2, POLDIP3, POLK, POLR2H, PPDPF, PPP1R14B, PPP1R14C, PPP1R3D, PRDX4, PREP, PRIM1, PRKACA, PRPF6, PSMD12, PTPN23, PTRH1, PWWP2A, RAB11B, RAB13, RAB14, RAD18, RAE1, RALA, RAP2C, RBMS2, RBMS3, RER1, RFC2, RFC4, RHPN2, RNF141, RNF170, RNF187, RPL30, RPL36AL, RPL8, RPS15A, RRBP1, RRP1B, RTN1, SACM1L, SBDS, SCAMP1, SCAP, SDAD1, SDHAF4, SEC62, SEH1L, SEMA4D, SEPTIN7, SERINC3, SGMS2, SHMT2, SLC25A1, SLC25A11, SLC25A41, SLC38A1, SLC44A1, SLITRK5, SMARCA5, SMOC2, SNRNP27, SNRPD1, SNX1, SPATS2, SPHK2, SPTLC2, SRBD1, SSBP3, SSR1, STAM, STAT2, STRN4, STX7, SUCLG1, SUMO3, SUOX, SYNGR2, TAGLN3, TAMM41, TBC1D9B, TBCD, TBL3, TDRD3, TENT4B, TERF1, TEX30, TFRC, THAP11, THBS1, TIMM17B, TIMMDC1, TMA16, TMEM102, TMTC3, TOLLIP, TOP2B, TRIP4, TRMT112, TRMT2A, TRMT61A, TSC22D2, TTC39A, TTC5, TTF2, TTI1, TXNDC15, TYMS, TYRO3, UBA3, UBR7, UEVLD, UGGT2, UQCRB, UQCRC2, USP22, VCPIP1, VKORC1, VPS16, VPS4A, WDFY3, WDR4, WDR55, WDR59, WDR6, WIPF1, WIPI2, XPO7, XRN1, XYLB, ZFP91, ZFYVE19, ZFYVE26, ZNF451, ZNF621, ZNHIT6, ZWILCH

Column: mmc22.xlsx-Supplementary_Table_21A-Unnamed_6; mmc22.xlsx-Supplementary_Table_21D-Unnamed_2; mmc22.xlsx-Supplementary_Table_21D-Unnamed_3
Genes (87): AACS, ACSL1, AGO1, ALDH4A1, ANKRD52, ARF1, ARHGAP18, ARL6, ARMCX3, ASL, ASS1, ATOX1, B4GALT3, BAG6, CEBPZ, CGN, CHMP3, CLIC3, COPB2, COPS7B, COX15, COX17, DDX43, DENND2D, DIS3, DNAJC5, DSG2, ERCC3, ESCO2, EXOC5, FADS1, FASTKD1, FSCN1, GLT8D1, GNAQ, GPAT3, GSTM3, HACD3, HGD, HSD17B8, HSPA8, HYOU1, IMPACT, ITGB4, ITPR2, KDM3B, LMBR1, LRRC8E, M6PR, MED24, MYO6, NCK2, NDUFA3, OTUB1, PACS1, PACSIN1, PCYOX1, PEX14, PFKM, PFKP, PPAT, PTPN1, QRSL1, RAB34, RABGGTA, RASAL2, RNGTT, RPS6KA5, SHCBP1, SHTN1, SIX5, SLC12A4, SLC27A6, SRFBP1, STX2, STX5, SUGP2, TAF6, TMED10, TMED7, TTC12, UBE2G2, UNC45A, VANGL1, WFS1, ZDHHC3, ZNF414

Column: mmc22.xlsx-Supplementary_Table_21B-Unnamed_2
Genes (1060): AAMP, AARSD1, ABCD1, ABCE1, ABHD11, ABHD5, ABHD6, ABL2, ABR, ACADM, ACADS, ACADSB, ACBD6, ACBD7, ACLY, ACO2, ACOT7, ACOX1, ACSL3, ACSL4, ACTB, ACTR2, ADD1, ADGRG1, ADISSP, ADK, ADO, AGK, AGPAT2, AGPAT3, AHCYL1, AK4, AK6, AKAP1, AKR7A2, AKT1S1, ALAD, ALDH18A1, ALDH1L2, ALDH3A1, ALG11, ALG13, ALKBH5, ANAPC13, ANAPC7, ANKLE2, ANKRD28, ANKRD40, ANKRD54, ANKS1A, ANP32E, ANXA1, AP1B1, AP1G1, AP1S3, AP2A1, AP2A2, AP2B1, AP4E1, APEH, APOO, APOOL, AQR, ARAP1, ARB2A, ARFGEF2, ARHGAP1, ARHGAP19, ARHGEF10, ARHGEF40, ARHGEF5, ARID2, ARID3A, ARIH2, ARL2BP, ARMC9, ARSB, ARV1, ARVCF, ASMTL, ASXL1, ATAD3A, ATE1, ATG12, ATG13, ATG16L1, ATG7, ATIC, ATL2, ATP2A2, ATP2C1, ATP6AP2, ATP6V1B2, ATP6V1G1, ATP9A, ATXN2, ATXN7L3B, B3GNT2, BACE2, BAG3, BAIAP2L1, BBS1, BCAP31, BCAT2, BCL2L13, BCL7B, BCLAF1, BDH1, BICD2, BIN1, BIRC5, BIRC6, BLOC1S2, BLTP1, BLTP3B, BLVRB, BOD1, BRAT1, BRD2, BRD8, BSPRY, BUB3, BUD31, C17orf75, C19orf47, C1GALT1C1, C3orf38, C6orf120, C9orf78, CA2, CACNB3, CALY, CAMKK2, CAMSAP1, CAMSAP2, CAP2, CAPN1, CAPN6, CARHSP1, CASD1, CASP6, CBFB, CBX1, CBX3, CCAR2, CCDC12, CCDC167, CCDC43, CCDC6, CCDC88C, CCDC91, CCNA2, CCNB2, CCND1, CCNDBP1, CCNT1, CCNY, CCT2, CCT4, CCT5, CCT6A, CCT7, CD276, CD46, CD55, CDC34, CDC42EP4, CDC50A, CDC50B, CDCA2, CDCA8, CDH1, CDK16, CDK19, CDK4, CDK5, CDK7, CDR2L, CDT1, CEP78, CEPT1, CERCAM, CERS4, CGGBP1, CHCHD3, CHD1L, CHMP1A, CHMP1B, CHMP2B, CHP1, CHST6, CIB1, CISD1, CKAP2, CKAP4, CLDN7, CLPTM1, CLPTM1L, CLPX, CMBL, CMTM4, CNNM3, COL6A1, COL6A2, COMMD7, COMMD9, COPA, COPE, COPS7A, CORO7-PAM16, COX19, COX5A, CPE, CPEB4, CPNE2, CPSF3, CPT1A, CRABP2, CRADD, CREB1, CRELD2, CROT, CSK, CTBS, CTDSPL2, CUL4A, CUL5, CUTA, CYB5R1, CYBA, CYP51A1, CYTH1, DALRD3, DAPK3, DAZAP1, DBN1, DBR1, DBT, DCAKD, DCDC2, DCLK1, DCUN1D5, DDAH1, DDAH2, DDRGK1, DDX39B, DEK, DENND6A, DERL2, DGCR2, DHCR24, DHDDS, DHTKD1, DHX33, DIABLO, DIAPH1, DLG5, DMRTA2, DNAJC24, DNTTIP1, DPH2, DPY19L1, DTNBP1, DTYMK, DYNC1H1, DYNC1LI1, DYNLL2, E2F4, EAF1, ECD, ECI2, ECT2, EDC3, EDRF1, EEF1D, EEF2, EHBP1L1, EHF, EI24, EIF2B1, EIF2B3, EIF2B4, EIF3J, EIF4EBP1, EIF4ENIF1, EIF4G1, EIF4G2, ELMO2, ELMO3, ELOVL1, ELOVL5, EMC10, ENOPH1, ENOSF1, ENPP4, ENY2, EP300, EP400, EPB41, EPHA2, EPM2AIP1, EPS8L1, ERCC6L, ERI1, ERLIN1, ERLIN2, ERO1B, ESRP1, ESYT2, ETF1, EXD2, EXO1, EXOC1, EXOC7, EXT1, EYA4, FAHD2A, FAM234A, FAM32A, FAM8A1, FANCD2, FAR1, FARP1, FASN, FASTKD5, FBXL18, FBXO4, FCHO2, FDFT1, FEM1B, FEN1, FLNB, FLOT1, FMNL2, FNTA, FSTL1, FUBP1, FUOM, FYCO1, FZD1, GAK, GALM, GALNT7, GALT, GATAD2A, GBF1, GCA, GCFC2, GDAP1, GDE1, GFPT2, GGA3, GGT1, GINS3, GIT1, GK5, GLDC, GLG1, GLO1, GMDS, GMEB1, GMPPA, GMPPB, GMPR, GNAI1, GNPNAT1, GOLGA4, GOLGA8O, GOLIM4, GOLPH3, GOSR1, GOT1, GPALPP1, GPAT4, GPRC5C, GPRIN1, GPSM1, GPSM2, GPX1, GRAMD1A, GRAMD4, GRB10, GRHL2, GRK6, GSTM4, GTF2E2, GTF3C2, GTPBP3, GYG1, HABP4, HACL1, HAGH, HAUS2, HCFC1, HCFC2, HDLBP, HEATR5B, HEBP1, HECTD3, HECTD4, HELLS, HELZ, HEMK2, HINT3, HIP1R, HK1, HLTF, HNRNPDL, HOXA7, HS2ST1, HS6ST1, HSD17B10, HSD17B12, HSP90AA1, HSPD1, HTT, IBTK, IDH2, IDH3A, IFIT3, IFT56, IFT88, IKBKB, IL1RAP, INF2, INPP1, INTS7, IPO11, IRGQ, ISOC1, ISYNA1, ITFG1, ITGB3, ITPR3, JAG2, JMY, KAT8, KCTD10, KDM1B, KDM4A, KIAA0930, KIF11, KIF1B, KIF1C, KIF2C, KIF3B, KIF5B, KLHL26, KMT2B, KNSTRN, KPNA6, KRTCAP2, L3HYPDH, LAD1, LAMB1, LAMB3, LANCL1, LASP1, LCMT1, LENG8, LETM1, LIMA1, LIMCH1, LIN37, LIN52, LIN9, LLGL2, LMAN2L, LMNB2, LPCAT4, LPIN2, LRBA, LRRC1, LRRC20, LRSAM1, LSM14B, LSM7, LTAP1, LXN, LZIC, MAD1L1, MAGED1, MAP1S, MAP2, MAP2K3, MAP3K6, MAP3K7, MAP4K4, MAP4K5, MAP7D1, MAP7D3, MAPK1, MAPK8, MAPK9, MAPKAPK3, MARK3, MAVS, MAX, MBTD1, MCM7, MDN1, ME1, ME2, MED1, MED15, MED17, MED20, MEX3D, MFAP1, MFGE8, MGA, MGAT1, MGRN1, MICAL2, MICALL1, MIF4GD, MIOS, MIPEP, MMAA, MMACHC, MMADHC, MMP14, MNS1, MOCS2, MOSPD2, MPP7, MPZL1, MRGBP, MRI1, MRPL1, MRPL12, MRPL16, MRTO4, MSI1, MTA2, MTHFD2, MTMR1, MTMR3, MTMR6, MVB12A, MYG1, MYO1B, MYO5A, MYO5B, MYO5C, NAA10, NAMPT, NAPA, NAPG, NAV2, NCAPH, NCDN, NCKAP1, NDE1, NDST1, NDUFA13, NDUFA5, NDUFA7, NDUFA9, NDUFB8, NDUFS1, NDUFS2, NDUFS6, NDUFS7, NECAP1, NEDD4L, NEDD9, NEK7, NFATC2IP, NFIC, NFKB2, NGLY1, NGRN, NHERF1, NHLRC3, NHSL1, NHSL3, NIPBL, NKIRAS1, NMRAL1, NOTCH2, NOTCH3, NPM1, NR3C1, NRAS, NRBP1, NT5C3A, NT5DC2, NTHL1, NUBP2, NUF2, NUP210, NUP50, NUP58, NUP88, NUS1, NUTF2, NVL, OCRL, ODC1, OGDHL, OGFOD3, ORC6, OSBPL11, OSTM1, OTUD3, OTUD4, OTUD5, OXA1L, P3H2, PANK2, PAPOLG, PAPSS2, PAQR3, PAXBP1, PCBP1, PCCA, PCDH9, PCID2, PCIF1, PCNA, PDCD2L, PDCD6, PDLIM5, PDLIM7, PDPK1, PDXDC1, PDXK, PELI2, PEX3, PFDN2, PFDN5, PFKL, PGGT1B, PHC2, PHC3, PHF10, PHLDA2, PHLDB1, PIEZO1, PIGM, PIGS, PISD, PKN1, PKP2, PKP3, PLBD2, PLCB1, PLCB3, PLCB4, PLCD3, PLCG1, PLOD3, PLPP2, PLS1, PLXNB2, PML, PMM2, PNKD, POFUT2, POLE, POLE2, POLE3, POLE4, POLR1C, POLR3C, POLRMT, POM121, POMGNT2, POMK, POP4, POP5, PPCS, PPIH, PPM1H, PPP1R18, PPP1R1B, PPP1R21, PPP2CB, PPP2R5B, PPP2R5D, PPP5C, PPP6R1, PPP6R2, PPT1, PPWD1, PQBP1, PRKAA1, PRKAB1, PRKCH, PRR11, PSMC2, PSMD2, PSMD3, PSME4, PTBP2, PTDSS2, PTK2, PTMA, PTMS, PTPN9, PTPRF, PTPRJ, PUM1, PYCR1, PYCR2, PYGB, PYGL, PYURF, RAB11FIP4, RAB12, RAB18, RAB25, RAB32, RAB3A, RAB3B, RAB43, RAB4B, RAB5A, RAB5B, RAB8A, RABGAP1, RABGGTB, RAC1, RAD21, RALB, RAMP1, RANGAP1, RAP1GAP, RAP1GDS1, RAP2B, RASA3, RAVER2, RBBP6, RBBP8NL, RBCK1, RBM15, RBM27, RDH11, REEP4, RFC5, RFK, RFX1, RGS19, RHEB, RHOD, RIGI, RLIG1, RMDN2, RMDN3, RMI1, RNF213, RNPEP, ROBO1, ROMO1, RPA3, RPAP1, RPAP3, RPL22L1, RPL23, RPL38, RPLP0, RPLP2, RPRD1B, RPS19BP1, RPS2, RPS6KA1, RPS7, RRM1, RRM2B, RSF1, RSPRY1, RSU1, RUFY1, RXRB, S100A13, SACK1G, SAFB, SALL2, SAR1A, SARAF, SCFD1, SCNN1A, SCOC, SCRN2, SCYL2, SDF4, SDSL, SEC16A, SEC23B, SEC24C, SEL1L3, SEMA3B, SERF2, SESN2, SF3A3, SF3B3, SFN, SFXN4, SH2B1, SH3BGRL2, SH3BP5L, SH3GLB2, SH3PXD2B, SHROOM4, SIN3A, SIN3B, SKP2, SLBP, SLC12A7, SLC1A5, SLC25A15, SLC27A1, SLC27A2, SLC30A7, SLC30A9, SLC31A1, SLC35A4, SLC35D1, SLC35E1, SLC35F2, SLC38A3, SLC44A2, SLC4A1AP, SLC4A2, SLC67A1, SLC7A5, SLC7A6OS, SLFN5, SLMAP, SLX9, SMAD1, SMARCB1, SMARCC2, SMARCD2, SMARCE1, SMG6, SMIM13, SMNDC1, SMPD4, SMPDL3A, SMYD5, SNX21, SNX24, SNX29, SOX4, SPAST, SPCS2, SPDL1, SPG7, SPINT1, SPPL3, SPRYD4, SPRYD7, SPTBN4, SPTY2D1, SRCAP, SRM, SRP68, SRRM2, SS18L1, SSB, SSBP1, SSNA1, ST7, STAG2, STAM2, STAP2, STAT1, STAT3, STAT5B, STIP1, STK17B, STRIP1, STX8, STXBP2, STXBP3, STXBP6, SUCLG2, SUCO, SUN2, SYNJ1, SYPL1, TAF10, TANC1, TATDN1, TBC1D10B, TBC1D13, TBC1D22B, TBC1D2B, TBC1D5, TBCA, TBL2, TCF12, TCP1, TDG, TEX264, TFDP2, TGOLN2, TGS1, THOC2, THUMPD1, TIA1, TIMM10B, TIMM50, TIMP2, TIPRL, TJP2, TJP3, TK1, TLE3, TLN1, TM9SF4, TMC4, TMCC1, TMEM106C, TMEM115, TMEM147, TMEM165, TMEM214, TMEM39A, TMEM41B, TMEM68, TMEM87B, TMEM9B, TMT1A, TMX2, TMX3, TMX4, TNFRSF12A, TOM1L1, TOM1L2, TOMM34, TOR3A, TOX4, TP53I11, TPMT, TPR, TPX2, TRABD, TRAF7, TRAPPC2L, TRAPPC4, TRAPPC5, TRAPPC6B, TRAPPC9, TRIM16, TRIM28, TRMT10A, TRMT10C, TRRAP, TSC1, TSC2, TSC22D4, TSLIG2, TSPAN15, TTC19, TTC28, TTL, TTLL12, TUBA1A, TUBB2B, TUFM, TUFT1, TVP23B, TWF2, TXLNA, TXN2, TXNDC16, TXNL1, TXNL4B, TYW1, UAP1L1, UBAC1, UBAP1, UBASH3B, UBE2B, UBE2D2, UBE2F, UBE2H, UBE2J2, UBE2Q1, UBE3A, UBE3B, UBFD1, UBR2, UBR4, UBXN2B, UBXN4, UBXN6, UBXN7, UCKL1, UGDH, UNC119, UPF1, UPF2, UPRT, URB2, USF1, USP30, USP39, USP4, USP46, USP5, USP54, VAC14, VBP1, VPS13A, VPS26A, VPS29, VPS35, VPS37A, VPS45, VPS50, VPS52, VRK1, VTI1A, VWA5A, WBP4, WDHD1, WDR33, WDR37, WDR44, WDR45, WDR73, WDR77, WDR82, WDR89, WFDC2, WNK1, WNK3, WRNIP1, WWC2, WWP2, XPO4, XPR1, XTBD1, XXYLT1, YEATS4, YES1, YIPF4, YPEL5, YTHDC1, YWHAG, YY1AP1, ZBTB34, ZBTB40, ZC3H11A, ZC3H13, ZC3H14, ZMAT2, ZNF185, ZNF384, ZNF592, ZNF598, ZNF618, ZNF622, ZNF706, ZNF830, ZNRF2

Column: mmc25.xlsx-Sheet1-Unnamed_1; mmc15.xlsx-Sheet1-Unnamed_1
Caption: treated with mir-340-5p mimic whereas 1.3% were altered following inhibition of mir-340-5p (Figure S3: **Table S24**)  Table S24. List of proteins significantly altered in abundance in response to miR-340-5p mimic and/or inhibitor, miRDB predicted targets of miR-340-5p, related to Figure 10Final column lists genes common to altered proteins in miR-340-5p mimic and/or inhibitor and a miRDB predicted target (p<0.05), n = 3
Genes (1619): AAAS, AACS, AAK1, AARS1, AARS2, AARSD1, AASDHPPT, ABCB1, ABCB10, ABCB7, ABCC5, ABCF2, ABHD11, ABHD12, ABHD14B, ABHD5, ACACA, ACADM, ACADS, ACADVL, ACAP2, ACBD5, ACBD6, ACBD7, ACSF3, ACSL1, ACSS3, ACTN1, ACTN4, ACTR1B, ACYP1, ADD1, ADGRG1, ADH5, ADPRS, ADSL, AFG2A, AGO2, AGPAT1, AGPS, AGTPBP1, AHCY, AIDA, AIFM2, AIMP2, AIP, AKR1A1, AKR1B1, AKR1C2, AKR7A2, ALDH16A1, ALDH2, ALDH3A1, ALDH3A2, ALDH4A1, ALDH5A1, ALDH7A1, ALDH9A1, ALDOA, ALG9, ALPL, ALS2, AMACR, AMPD2, AMPH, ANAPC16, ANGEL2, ANKHD1, ANKHD1-EIF4EBP3, ANKLE2, ANKMY2, ANKRD17, ANKRD52, ANKRD54, ANO10, ANP32E, ANXA4, ANXA5, ANXA6, AP1B1, AP1G1, AP1G2, AP1M1, AP1S2, AP2A1, AP2A2, AP2S1, APEH, API5, APOOL, APRT, ARF1, ARF4, ARF6, ARFGAP1, ARHGAP32, ARHGEF10, ARHGEF11, ARID3A, ARID4B, ARIH2, ARL14EP, ARL16, ARL5A, ARL6, ARL6IP5, ARL8A, ARL8B, ARMC10, ARMCX3, ARPIN-AP3S2, ARPP19, ARSB, ART5, ARV1, AS3MT, ASF1A, ASF1B, ASH2L, ASL, ASNS, ASRGL1, ATAT1, ATE1, ATG16L1, ATG3, ATG7, ATG9A, ATIC, ATP13A3, ATP1A1, ATP1B1, ATP2A2, ATP2A3, ATP2B1, ATP2B4, ATP5F1C, ATP5IF1, ATP5PF, ATP6V1B2, ATP6V1C1, ATP6V1H, ATP9A, AVL9, AZI2, B3GLCT, BACE2, BACH1, BAG3, BAG4, BCAM, BCAP31, BCAT1, BDH1, BDH2, BECN1, BET1L, BIRC5, BIRC6, BLM, BLOC1S3, BLOC1S4, BLTP3B, BLVRA, BORCS8, BPNT1, BPTF, BRIP1, BSDC1, BUD23, BZW1, C11orf68, C14orf119, C17orf75, C2CD5, C2orf76, C4orf33, C5orf24, C6orf120, C8orf82, CA2, CAAP1, CABLES2, CADM4, CAMK1, CAMK1D, CAMKMT, CAP2, CAPN1, CAPN7, CAPRIN1, CARD19, CASD1, CASKIN2, CASP10, CASP2, CASP8, CAT, CBX3, CCDC134, CCDC22, CCDC43, CCDC93, CCM2, CCN1, CCNA2, CCNDBP1, CCNE1, CCT8, CD151, CD46, CD82, CD99, CDC25B, CDC26, CDC45, CDC50B, CDCA3, CDH1, CDH6, CDIPT, CDK1, CDK2, CDK4, CDK5, CDK5RAP1, CDK5RAP3, CDS2, CEMIP2, CENPX, CEP170, CEP170B, CEP97, CEPT1, CERT1, CFAP20, CFAP418, CGN, CHAF1A, CHCHD1, CHCHD4, CHKA, CHLSN, CHMP1B, CHMP2A, CHMP2B, CHMP4B, CHMP5, CHP1, CHTF8, CIAO1, CIAO2A, CIP2A, CISD1, CLDN4, CLGN, CLPB, CLPTM1L, CLUH, CMIP, CNOT12, CNP, CNPY3, COA7, COASY, COBLL1, COCH, COG2, COG4, COG6, COL12A1, COL2A1, COL4A1, COL6A1, COMMD3-BMI1, COMT, COPB1, COPB2, COPS6, CORO7-PAM16, COX4I1, CPD, CPLX1, CPOX, CPT2, CRABP2, CRAT, CRB3, CRELD1, CRELD2, CROCC, CROT, CRYBG3, CRYL1, CSDE1, CSK, CSNK1D, CSNK1E, CSNK1G3, CSNK2A2, CSPP1, CSTA, CSTF3, CTBP2, CTDSPL, CTNNB1, CTNNBL1, CTTNBP2, CUEDC1, CUL1, CUL2, CUL4A, CUL4B, CUL9, CYB5B, CYB5R4, CYBA, CYBC1, CYFIP2, CYLD, CYP4V2, CYRIB, DAAM1, DAG1, DCAF1, DCAF11, DCAF13, DCAF16, DCAKD, DCBLD2, DCK, DCTN3, DCUN1D1, DCXR, DDB1, DDR1, DDX19A, DDX21, DDX28, DDX39B, DDX42, DDX47, DDX49, DDX5, DDX50, DDX54, DDX6, DECR1, DENND11, DENND4C, DENND6A, DERA, DGCR2, DGKE, DHCR7, DHFR, DHRS3, DHX29, DHX38, DHX40, DIABLO, DIAPH1, DIAPH2, DIAPH3, DIPK2A, DIS3, DIS3L, DLST, DMAP1, DNAH10, DNAJA3, DNAJB1, DNAJB14, DNAJB2, DNAJC1, DNAJC2, DNAJC5, DNAJC7, DNPEP, DNPH1, DOCK11, DPAGT1, DPH6, DPM1, DPP7, DPY19L1, DSN1, DTD1, DUS1L, DUS2, DUT, DYNC1H1, DYNC1I2, DYNC2H1, DYNLL1, DYNLL2, DYNLRB1, DYRK1A, EBP, ECD, ECH1, ECI1, ECSIT, ECT2, EDEM2, EDF1, EDRF1, EEF1A2, EEF1D, EEPD1, EFCAB14, EFHD2, EFL1, EHF, EIF2AK4, EIF2S1, EIF3G, EIF3K, EIF3L, EIF3M, EIF4EBP1, EIF4G2, EIF5A2, EIF6, ELAC2, ELMOD2, ELOC, ELP1, ELP2, ELP5, ELP6, EMC10, EML3, EMP2, ENDOG, ENGASE, ENO1, ENO2, ENOSF1, ENPP1, ENPP4, ENSA, ENTPD5, EPB41, EPHA5, EPN2, ERAL1, ERBB3, ERC2, ERG28, ERGIC2, ERGIC3, ERI1, ERLIN2, ERMP1, ERO1B, ESCO1, ETFB, ETNK1, EVL, EXOSC9, FADS2, FAF1, FAHD2A, FAM114A1, FAM120B, FAM91A1, FANCL, FAR1, FARP1, FASN, FASTKD5, FAU, FBP1, FBXL18, FBXO30, FBXO4, FBXO9, FBXW8, FCGRT, FDFT1, FDXR, FGD4, FGGY, FHIP2A, FHIP2B, FHOD1, FKBP7, FLCN, FLOT1, FLOT2, FLVCR1, FNTA, FRMPD3, FSCN1, FTO, FXN, FXR1, G3BP2, GAA, GABARAPL2, GABPA, GABPB1, GAK, GALC, GALK1, GALNT12, GALNT7, GALT, GAP43, GAS2L3, GATAD2A, GATB, GBA2, GBF1, GCAT, GCFC2, GCLM, GCNT1, GDI1, GEMIN5, GFM2, GFPT2, GFUS, GGCT, GGCX, GHDC, GK, GLDC, GLIPR2, GLRX, GLS, GMNN, GNAQ, GNE, GNG5, GNL2, GNPAT, GNPDA1, GNPDA2, GNPNAT1, GOLGA8N, GOLT1B, GON7, GORASP1, GOSR1, GOT1, GPALPP1, GPAT3, GPAT4, GPATCH11, GPATCH8, GPBP1, GPD1L, GPR180, GPRIN1, GPS1, GPT2, GRAMD2B, GRAMD4, GSN, GSR, GSTK1, GSTM2, GTF2A2, GTF2H2, GTF3C3, GTPBP10, GTPBP3, GTSE1, GUK1, H1-3, H2BC12, HACL2, HADHA, HAPLN3, HAT1, HAUS4, HBB, HCFC1, HCLS1, HDAC6, HDGF, HDHD5, HEATR3, HERC4, HEXD, HEXIM1, HIKESHI, HINT2, HIRIP3, HK1, HLA-C, HLCS, HLTF, HMG20A, HMGA2, HMGB2, HMGCL, HMGCR, HMGN5, HMOX1, HNRNPR, HOOK3, HOXD9, HPF1, HRAS, HSCB, HSD17B12, HSD17B4, HSDL1, HSPA13, HSPB1, HSPE1-MOB4, HTATIP2, IBA57, IBTK, ICA1, IDH1, IDH3B, IER3IP1, IFIT1, IFT56, IFT81, IFT88, IGF2BP2, IGF2BP3, IGSF3, IKBIP, IKBKB, ILK, IMMT, ING4, INPP4A, INTS14, INTS15, INTS6L, INTS8, IPO13, IQGAP1, IRGQ, ISCA1, ITGA1, ITGA2, ITGA5, ITGA6, ITGAV, ITGB3, ITGB4, ITGB5, ITPKC, ITPR2, ITPR3, ITPRID2, JADE3, JMJD6, KANK1, KATNAL1, KATNB1, KBTBD7, KHNYN, KIAA0930, KIAA1549, KIF14, KIF20A, KIF23, KIF5B, KIF7, KIFBP, KIRREL1, KIT, KLF16, KLHL13, KLHL14, KMT2A, KNSTRN, KNTC1, KPNA4, KRABD3, KRR1, KRT14, KRT16, KRT17, KRT6A, KRT84, KTI12, L3HYPDH, LAGE3, LAMA1, LANCL1, LATS1, LBR, LDHB, LENG8, LHPP, LIG1, LIMD2, LIN52, LIN7A, LIPA, LLGL1, LMAN1, LMAN2L, LMF2, LMO7, LMOD1, LNPEP, LNX2, LONP2, LPCAT3, LPCAT4, LPIN1, LRATD2, LRCH4, LRP1, LRP6, LRR1, LRRC40, LRRC41, LRRC42, LRRC8E, LRSAM1, LSG1, LSM14B, LSM2, LSM4, LUZP1, LYAR, LYPLA1, LYPLA2, LZTFL1, M6PR, MACO1, MAEA, MAGOHB, MALT1, MAN2A1, MAN2B2, MAP1LC3A, MAP1LC3B, MAP2, MAP2K1, MAP2K7, MAP4, MAP4K3, MAP4K5, MAP7D1, MAPK13, MAPK8, MAPK9, MAPRE2, MARCHF6, MAT2A, MBD1, MBD3, MBTD1, MCEE, MCFD2, MCM2, MCM3, MCM6, MCM7, MCRIP1, MDH1, ME1, MED17, MED20, MED22, MED24, MED28, MED30, MED4, MED8, MEGF9, METTL18, MFF, MGAT1, MGAT2, MGST2, MICAL2, MID1, MID1IP1, MIER3, MIGA1, MIOS, MISP, MMADHC, MMS19, MOB1B, MOCS2, MOGS, MORC3, MPP1, MPP2, MPV17L2, MPZL1, MROH1, MRPL1, MRPL12, MRPL23, MRPL37, MRPL39, MRPL40, MRPL45, MRPL53, MRPS11, MRPS14, MRPS18A, MRPS22, MRPS27, MRPS28, MRPS34, MRTFB, MSH6, MSI2, MSX1, MT-ATP8, MT-ND5, MTA2, MTARC2, MTERF3, MTF2, MTHFR, MTHFS, MTMR6, MTO1, MTPN, MTR, MUL1, MYBBP1A, MYL6B, MYL9, MYO19, MYO1C, MYO6, MZT1, N4BP1, NAA15, NAA16, NAA25, NAAA, NAB1, NAB2, NADK, NAGK, NANS, NASP, NAT10, NAT14, NBAS, NCAPH2, NCEH1, NCK1, NCK2, NCKAP1, NCOA1, NCOR1, NDC1, NDRG3, NDRG4, NDUFA7, NDUFB10, NDUFB11, NDUFB3, NDUFB5, NDUFB6, NDUFB7, NDUFV1, NDUFV2, NDUFV3, NECAP1, NEDD4, NEDD8, NEDD9, NEK1, NEK7, NELFB, NENF, NF1, NFKB1, NFKB2, NIBAN1, NIPBL, NIPSNAP1, NISCH, NLN, NMD3, NME3, NME6, NMRAL1, NNT, NOA1, NOB1, NOC3L, NOL3, NOMO2, NOP10, NOSIP, NOTCH2, NOVA1, NOXA1, NPHP3, NPLOC4, NQO1, NR2F6, NR3C1, NRAS, NSD3, NSF, NSL1, NT5C, NT5DC2, NTMT1, NUB1, NUCB2, NUDCD2, NUDT14, NUDT18, NUP107, NUP155, NUP210, NUP50, NUP58, NUSAP1, NUTF2, NVL, OCIAD1, OCLN, OCRL, OGA, OGFRL1, OGT, OMA1, ORAI1, OS9, OSBP, OSBPL11, OSBPL2, OSTM1, OTUB1, OTUD6B, OTUD7B, OTULINL, OXR1, OXSR1, P4HB, PAAF1, PABIR1, PACC1, PACSIN1, PAF1, PAK1, PAK1IP1, PALD1, PALLD, PANK3, PAPSS2, PARD6B, PARN, PARP2, PATZ1, PAXX, PCBD1, PCCA, PCLAF, PCM1, PCMTD2, PCNA, PDCD4, PDE6D, PDIA4, PDIA6, PDLIM5, PDP1, PDRG1, PDSS2, PDXP, PEA15, PEDS1, PEX14, PEX3, PFDN2, PFKL, PFKP, PFN2, PGM1, PGM2, PGM3, PGRMC1, PHB1, PHF23, PHKG2, PHYH, PHYHD1, PI4KA, PIGS, PIK3C2G, PIP4K2A, PIP4K2C, PIP4P1, PIP5K1C, PIR, PITHD1, PITPNA, PITPNM1, PKMYT1, PKP3, PLA2G4A, PLBD2, PLCB1, PLCB3, PLCD1, PLCD3, PLEK2, PLEKHA2, PLEKHF2, PLK1, PLOD1, PLOD3, PLPP1, PLPP6, PLS1, PLXDC2, PLXNA1, PLXNB2, PM20D2, PMM1, PMPCB, PNO1, PNPLA2, PNPO, POFUT4, POGLUT1, POGLUT2, POLA1, POLD2, POLD3, POLDIP2, POLE, POLE2, POLE4, POLR1D, POLR1E, POLR2D, POLR2M, POM121, POMK, POP1, PPAT, PPIL1, PPM1A, PPM1H, PPP1R14B, PPP1R14C, PPP2CB, PPP2R1B, PPP2R5E, PPP6R2, PPP6R3, PRADC1, PRDX5, PRIM1, PRIM2, PRKAB1, PRKAG1, PRKAR1A, PRKCD, PRKCH, PRKCSH, PRMT1, PRMT5, PRMT7, PRODH, PROM1, PROSER2, PRPF18, PRPF6, PRR11, PRR15, PRXL2B, PSAT1, PSMD10, PSME1, PSME2, PSME3, PSTPIP2, PTBP2, PTER, PTGES2, PTK2, PTP4A2, PTPA, PTPN11, PTPN6, PTPRJ, PTRH2, PUM1, PURA, PWP1, PWWP2A, PYCR2, PYCR3, PYGL, QARS1, QPCTL, QRICH1, QSER1, QSOX1, QTRT2, RAB13, RAB18, RAB1A, RAB1B, RAB21, RAB28, RAB29, RAB2A, RAB34, RAB39A, RAB3B, RAB3IP, RAB6A, RAB6B, RABGAP1, RABGAP1L, RABGGTA, RABGGTB, RAF1, RALB, RALGAPB, RALGPS2, RAMAC, RANBP2, RANBP6, RAP1GAP, RAPGEF2, RASA3, RBBP4, RBBP7, RBCK1, RBL1, RBL2, RBM22, RBM23, RBM27, RBM3, RBP2, RBPJ, RC3H1, RC3H2, RCN2, RDH11, RDH14, REEP1, REEP5, RETREG2, RFK, RGL2, RGPD8, RHOD, RIC8A, RIF1, RIGI, RILP, RIMOC1, RIOX2, RMDN1, RMDN2, RNASEL, RNASET2, RNF115, RNF123, RNF14, RNF2, RNF214, ROCK2, RPA3, RPF2, RPL10, RPL23, RPL23A, RPL36AL, RPL38, RPN1, RPP30, RPS15, RPS19BP1, RPS2, RPS27A, RPS29, RPS4X, RPS6KA3, RPS7, RRM1, RRP12, RRP15, RRP7A, RRP8, RSL1D1, RSPRY1, RTCA, RTF2, RTN1, RTN2, RTN3, RUFY1, RUNDC1, RUSF1, RWDD4, RXRA, S100A16, SACK1D, SACM1L, SAE1, SAMD4B, SAPCD2, SARS1, SARS2, SBNO1, SCCPDH, SCFD1, SCOC, SCP2, SCRN1, SCRN2, SCRN3, SDHAF3, SDR39U1, SEC11A, SEC14L2, SEC22B, SEC23A, SEC24C, SEC61A1, SEC61B, SEC63, SECISBP2L, SELENBP1, SELENON, SELENOT, SEMA3B, SENP7, SEPHS1, SEPTIN5, SEPTIN7, SEPTIN8, SEPTIN9, SERAC1, SERBP1, SERF2, SERPINB1, SERPINB9, SF3B2, SF3B6, SFN, SFT2D3, SFXN1, SFXN2, SFXN3, SFXN4, SFXN5, SGO1, SGTA, SH3BP1, SH3D19, SH3GL2, SH3GLB2, SH3KBP1, SH3PXD2B, SHCBP1, SHOC2, SHROOM4, SHTN1, SIAE, SIGIRR, SIGMAR1, SIRT2, SIRT5, SIVA1, SIX4, SIX5, SKA3, SKP2, SLC12A2, SLC12A4, SLC12A7, SLC12A9, SLC15A1, SLC1A4, SLC1A5, SLC25A10, SLC25A20, SLC25A24, SLC25A25, SLC25A3, SLC25A40, SLC27A3, SLC27A4, SLC27A6, SLC30A5, SLC35D1, SLC35E1, SLC35F2, SLC39A14, SLC39A6, SLC4A2, SLC4A7, SLC7A1, SLC7A11, SLC7A6, SLC9A1, SLFN5, SLK, SMAD3, SMARCA1, SMARCA4, SMARCA5, SMARCAD1, SMARCE1, SMIM8, SMPD4, SMYD5, SNAP29, SNIP1, SNRNP27, SNRPA1, SNRPD1, SNRPD2, SNRPE, SNTB1, SNTB2, SNW1, SNX5, SNX7, SPAST, SPATS2, SPC25, SPCS1, SPRY1, SPTY2D1, SQLE, SQOR, SQSTM1, SRC, SRD5A3, SRFBP1, SRM, SRP19, SRXN1, SSX2IP, STAG1, STAM2, STARD10, STAT2, STAT3, STAU1, STIM1, STK17B, STK24, STK38, STRAP, STRBP, STT3A, STX17, STX3, STX5, STX6, STXBP2, STXBP4, STYX, SUMO2, SUMO3, SUN1, SUPT7L, SURF6, SUZ12, SYNE2, SYTL4, TADA2B, TAF4, TAF6, TAGLN3, TANC1, TBC1D22B, TBC1D24, TBC1D5, TBL3, TBPL1, TCAF1, TCEA1, TCEAL1, TCEAL3, TCF4, TDG, TDRD7, TDRP, TECR, TEDC1, TEDC2, TEFM, TET2, TEX10, TFB1M, TFDP2, TGFA, TGFB2, TGFBR2, THADA, THBS1, THG1L, THUMPD1, THYN1, TIFA, TIMELESS, TIMM29, TIMM50, TIMMDC1, TIMP2, TIPIN, TIPRL, TK1, TKT, TLCD4, TLE3, TLK1, TMCC1, TMED4, TMED5, TMEM106C, TMEM134, TMEM164, TMEM167A, TMEM192, TMEM209, TMEM230, TMEM237, TMEM245, TMEM259, TMEM263, TMEM267, TMEM33, TMEM41A, TMEM43, TMEM62, TMLHE, TMSB4X, TMT1A, TMTC3, TMUB1, TMX1, TMX3, TNFAIP8, TNFRSF10A, TNK1, TNS3, TOM1L1, TOMM34, TOMM70, TOP3A, TOPBP1, TOR1AIP2, TP53I11, TPM1, TPPP3, TPRG1L, TRABD, TRAPPC12, TRAPPC4, TRIM16, TRIM25, TRIM27, TRIM33, TRIP12, TRIP6, TRIR, TRMT11, TRMT13, TRMT61A, TRMU, TRRAP, TSC22D2, TSC22D4, TSG101, TSLIG3B, TSPAN2, TSPYL1, TSR1, TSR3, TTC14, TTC19, TTC39B, TTC5, TTC9, TUBB6, TUBG1, TULP3, TUSC1, TUSC3, TVP23B, TWF1, TWF2, TXN, TXN2, TXNDC12, TXNDC15, TXNRD2, TYK2, TYW3, UAP1L1, UBA2, UBA3, UBAC1, UBAP1, UBAP2, UBE2D4, UBE2G2, UBE2K, UBE2L3, UBE2S, UBE2T, UBE2Z, UBE4B, UBL3, UBN2, UBQLN1, UBR2, UBR4, UBR7, UBXN2B, UBXN6, UCKL1, UFD1, UFL1, UFSP2, UGDH, UGGT2, UPF3B, UPP1, UQCC4, UQCRB, UQCRH, USP1, USP15, USP24, USP3, USP4, USP48, USP5, UTP11, UTP14A, UTP15, UTP4, UTY, VAMP8, VASN, VAV2, VBP1, VCL, VDAC1, VKORC1, VMA21, VPS29, VPS33A, VPS33B, VPS37A, VPS54, VRK1, VWA3B, VWA8, WDHD1, WDR4, WDR44, WDR45B, WDR48, WDSUB1, WHAMM, WNK2, WRAP73, WTAP, XIRP2, XPNPEP3, XPO4, XPO5, XPOT, XPR1, XRCC1, XRCC4, XRN1, XTBD1, XYLB, YBX1, YEATS4, YIF1A, YKT6, YRDC, YTHDF3, YWHAE, ZBED1, ZBED3, ZBTB35, ZBTB44, ZCCHC3, ZDHHC20, ZFAND5, ZFP28, ZFPL1, ZFR, ZFYVE19, ZNF12, ZNF143, ZNF148, ZNF280D, ZNF451, ZNF579, ZNF618, ZNF621, ZNF703, ZNHIT3, ZNHIT6
